Paper: PMC10238419
Gene lists read by software from the paper's tables and supplementary files (Rummagene). Names were converted to human gene symbols, whatever the organism studied; row order is not kept.

Column: 41467_2023_38833_MOESM1_ESM.pdf-0-Unnamed_0
Caption: EGFR-driven LUAD tumors from six patients were successfully fabricated using 3D bioprinting technology (Fig. **1a**)  Supplementary Information
Genes (15): MET, NOTCH1, NOTCH4, EGFR, ERBB2, KRAS, NTRK1, NOTCH3, ROS1, BRAF, NOTCH2, PIK3CA, MAP2K1, ALK, RET
